Paper: PMC7016890
Gene lists read by software from the paper's tables and supplementary files (Rummagene). Names were converted to human gene symbols, whatever the organism studied; row order is not kept.

Column: cells-09-00134.nxml--Gene_Name
Caption: factor (MIF), VEGF, TNF-α, and IFNγ that were designed using the Methprimer software (http://www.urogene.org/cgi-bin/methprimer/methprimer.cgi) (**Table 2**)  Sequences of primers used for methylation-specific real-time PCRleptinRv MFw URv UIL1βIL6IL8IL17CXCL5MIFVEGFTNF-αIFNγ
Genes (7): LEP, IL6, CXCL5, CXCL8, MIF, VEGFA, IL17A
